Gene lists read by software from the paper's tables and supplementary files (Rummagene). Names were converted to human gene symbols, whatever the organism studied; row order is not kept.

Genes (41): ACVR2A, BLM, AURKB, ATRX, ARFRP1, B4GALT3, AURKA, BARD1, APC, ACVR1B, BMPR1A, BAP1, BCL2L2, ARHGAP35, ARID2, BRAF, ARHGEF12, AKT2, AJUBA, BCL2L1, ARAF, BCL6, B2M, AKT1, AMER1, BAGE, ATR, AKT3, ASXL1, ARID5B, AXL, AXIN2, ARID1A, ATM, BCORL1, BCOR, ALOX12B, AXIN1, BCL2, ALK, AR
Column: Table1.DOCX-0-ABL1
Caption: Click here for additional data file

Genes (41): CDKN2A, CD79B, CDK8, BTK, BRD4, CALR, CD244, CD276, CDK12, CD79A, CASP8, CDK6, EMSY, BRIP1, CCNE1, CCND3, CARD11, BTLA, CD38, CD48, CDK4, CDH1, CD274, CD86, CBL, CD28, CDC73, CDKN2B, CD80, BTG1, CCND1, CDKN1A, CD69, CBFB, CD22, CDKN1B, BTG2, BRCA2, CD70, CD160, CCND2
Column: Table1.DOCX-0-BRCA1
Caption: Click here for additional data file

Genes (40): EPCAM, CXCR4, EPHB4, CSF3R, EGR3, ERBB2, EPHA3, DICER1, EPPK1, DNMT3A, EPHA2, ELF3, CTAG2, CSF1R, DAXX, CIC, CUL4A, CYP17A1, DDR2, EP300, CUL3, CREBBP, CTNNA1, DOT1L, DDR1, CTNNB1, CEBPA, CTCF, EPHB1, CHEK1, EPHB6, CHEK2, EOMES, DIS3, CTLA4, EGFR, EPHA1, EED, EIF4A2, CRKL
Column: Table1.DOCX-0-CDKN2C
Caption: Click here for additional data file

Genes (41): FANCL, FOXP1, FGF6, FANCA, ERCC3, FGF14, FANCC, FANCG, FLT1, ERBB4, ERCC5, FAS, FRK, ERG, FH, FANCM, FGF19, FOXL2, FLCN, FGF3, FGFR3, ERRFI1, FLT4, FGF10, FGFR4, ETV1, FUBP1, FGF12, ERCC4, ERCC2, FBXW7, FOXO3, FOXA1, EZH2, FGF4, FLT3, FGFR2, ESR1, FOXA2, FGFR1, FGF23
Column: Table1.DOCX-0-ERBB3
Caption: Click here for additional data file

Genes (40): IDH1, IKBKE, GRM3, GNAQ, GREM1, IGF2, GNA11, IL7R, ICOSLG, HDAC1, INSR, GNA13, INPP4B, GAGE1, GATA1, HNF1A, H1-2, GATA3, H2BC5, GATA2, HDAC2, ID3, ICOS, HDAC3, GSK3B, GALNT12, HGF, HRAS, IDH2, H3-3A, IKZF1, HAVCR2, HDAC6, GATA6, GATA4, IRF2, H3-5, GNAS, IGF1R, HSD3B1
Column: Table1.DOCX-0-GABRA6
Caption: Click here for additional data file

Genes (41): KEL, LEF1, KMT2C, MAP3K1, MAP2K4, MAPK11, IRS2, JAK3, MAP2K2, KMT2D, LYN, MAP3K13, KLHL6, MAF, MAGEA1, KITLG, KEAP1, KDM6A, KDM5A, JUN, JAK2, KMT2B, LTK, MAGEC2, LCK, MAP2K1, ITK, MAGEA3, MAPK1, KMT2A, LRRK2, JAK1, MAGEA12, LIFR, KIT, KRAS, KDR, LAG3, MAGEA4, KDM5C, LIMK1
Column: Table1.DOCX-0-IRF4
Caption: Click here for additional data file

Genes (41): MLH3, MITF, MYCN, MEF2B, MSH2, MLH1, MCL1, MECOM, NOTCH3, MGMT, NEK11, MSH3, NFE2L3, NF2, MET, MEN1, MYCL, MRE11, NOTCH1, NFKBIA, MYC, NF1, NFE2L2, MSH6, NAV3, NCOR1, NKX2-1, MYD88, MDM4, MKNK1, MUTYH, MDM2, NOTCH2, NCOA4, MTOR, MERTK, MTAP, MPL, MST1R, NBN, MED12
Column: Table1.DOCX-0-MAPK8IP1
Caption: Click here for additional data file

Genes (41): PARP1, NSD1, PCNA, PDGFRA, POLD1, PIK3R2, PHOX2B, PCBP1, NRG1, PDCD1LG2, PIGF, PRKN, PALB2, NT5C2, PIK3CB, PIK3CA, PAX5, NTRK3, PHF6, NSD2, PIK3C2B, PIK3CG, PDK1, PIK3CD, P2RY8, NT5E, PMS2, PBRM1, NTRK1, NTRK2, PARP3, NRAS, PIK3C2G, PDCD1, PMS1, NPM1, PIM1, PIK3R1, PARP2, PDGFRB, NSD3
Column: Table1.DOCX-0-NOTCH4
Caption: Click here for additional data file

Genes (41): PRX, PPM1D, RPA2, RAD51D, PTPN11, PPP2R2A, PPP2R1A, RECQL4, RAF1, PRKAR1A, PTPRO, RAD21, ROS1, PRF1, PTK6, RET, RAC1, RAD51B, PTPRD, RECQL, RAD50, PRKCI, RARA, PRDM1, RICTOR, RB1, RAD52, RBM10, RAD51, RPA1, PTCH1, PTPRK, REL, RAD51C, QKI, PTPRT, PTEN, RAD54L, POLQ, RNF43, PPARG
Column: Table1.DOCX-0-POLE
Caption: Click here for additional data file

Genes (41): SIK1, SYK, SPOP, SF3B1, STAT3, SDHC, SETBP1, SETD2, SDHA, SOX9, SMO, SMARCB1, SLAMF7, SOX17, SGK1, SIN3A, TBX3, RPL22, SPATA2, RPTOR, STAG2, TBL1XR1, SDHB, SOCS1, SMAD4, SMC1A, SMARCA4, SRC, SMAD2, SNCAIP, SMC3, STK11, TAF1, SUFU, TAS2R38, SH2D1A, RPL5, RUNX1, SPEN, SDHD, SOX2
Column: Table1.DOCX-0-RPA3
Caption: Click here for additional data file

Genes (36): TNFRSF14, ZNF703, TENT5C, TOP1, ZNF217, TNF, TNFAIP3, TSC2, TSHR, TP53, WT1, VEZF1, TYRO3, TNFRSF4, TIPARP, VTCN1, TNFRSF18, XPO1, USP9X, TGFBR2, TNFSF4, TNFSF14, TGFB1, TLR4, VHL, U2AF1, VEGFA, XRCC2, TET1, VEGFB, TSC1, TNFSF11, TSHZ3, TSHZ2, TNFSF18, TET2
Column: Table1.DOCX-0-TEK
Caption: Click here for additional data file

Paper: PMC10060982
